Source: Rummagene, which extracts columns of genes from supplementary tables. Genes are given as human symbols even where the study used another organism, and not in the table's order.

Genes (8): TMEM164 ACSL4 CHRDL1 AMMECR1 PAK3 DCX CAPN6 RTL9
Column: 41467_2021_22339_MOESM4_ESM.xlsx-Figure_3-gene

Paper: PMC8042019
